Paper: PMC10544356
Gene lists read by software from the paper's tables and supplementary files (Rummagene). Names were converted to human gene symbols, whatever the organism studied; row order is not kept.

Column: peerj-11-16126-s002.xlsx-sd_ratio_1-Unnamed_0; peerj-11-16126-s002.xlsx-sd_ratio_1-gene_symbol
Caption: Windows 10 was used. The complete list of R packages used is given in **Supplemental Information 2**  List of DV genes detected by clrDV for the control vs. AD comparison in the analysis of the Mayo RNA-Seq dataset  Click here for additional data file
Genes (30): FAM20A, CYP3A5, AKR1C2, SLC13A4, FRZB, CTSK, LEPR, PRDM6, CYP1B1, SLC6A20, SLC47A1, SLPI, SPTLC3, CEMIP, MRC2, IGF2, PHKG1, OLFML2A, ECRG4, OGN, SCARA5, PHLDB2, STEAP4, LRRN4CL, LTBP2, GAS1, DSP, HEXIM1, WBP1L, COL3A1

Column: peerj-11-16126-s004.xlsx-Unique_clrDV_DV_genes_BY-Unnamed_0
Caption: by clrDV, MDSeq, GAMLSS-BH and GAMLSS- BY for the control vs. AD comparison (see **Table S5**)  List of DV genes detected by clrDV, MDSeq, and GAMLSS for the control vs. AD comparison in the analysis of the Mayo RNA-Seq dataset  Click here for additional data file
Genes (84): ZMYM6, OTX1, PRLR, GPR26, SLC7A3, ZNF630, LCP2, GLIS1, LHFPL1, MFSD1, HAPLN4, CACNG6, SPG11, CTC1, SP4, ERP44, B3GALT5, GDA, TMEM200C, ZC3HAV1L, RFPL1, KIF4A, LTK, TNFAIP6, SCAND3, RSPO3, GLUD2, DKK2, PCDHGB1, SLC35F2, DNAH9, SMIM32, INAVA, ZNF486, MCHR2, HTR1A, LXN, ESYT2, POLQ, SLCO5A1, SLC22A9, DPP10, ATP7B, KCNS1, METTL24, NIBAN1, DDX19A, MARCHF11, PRPSAP1, HABP2, HTR1B, ZNF611, LTBP4, PCDH7, NTSR1, CRPPA, TMEM214, KLK7, GIGYF2, OLFML2B, PIGN, PIAS3, TCHH, HLF, ACOX3, RUNDC1, DDX21, COCH, ZSCAN20, KLK5, TMPRSS3, POSTN, KL, C1QL3, INTS2, SMAD1, POLR1G, CPSF7, LHFPL2, DYNC2H1, NFIC, MARCHF7, PCDHGC5, ZNF283

Column: peerj-11-16126-s004.xlsx-Unique_clrDV_DV_genes_BY-gene_symbol
Genes (85): SP4, OLFML2B, HAPLN4, CRPPA, GDA, C1QL3, KLK7, LXN, GIGYF2, TMPRSS3, PCDH7, PIAS3, ZC3HAV1L, ZSCAN20, LHFPL1, NIBAN1, HABP2, ERP44, HTR1B, OTX1, PRPSAP1, MCHR2, HLF, SLC22A9, GLUD2, TMEM200C, LCP2, ZNF283, KIF4A, SMIM32, TNFAIP6, GLIS1, MARCHF7, RSPO3, METTL24, MFSD1, POSTN, SPG11, POLQ, NTSR1, HTR1A, DDX21, INAVA, MARCHF11, LTK, DYNC2H1, PCDHGB1, ACOX3, PCDHGC5, DNAH9, DDX19A, GPR26, B3GALT5, ZNF630, COCH, RUNDC1, DPP10, KL, PRLR, NFIC, SMAD1, SCAND3, ZNF486, SLC35F2, TCHH, POLR1G, KLK5, NCOR2, ATP7B, INTS2, ESYT2, SLC7A3, CPSF7, CTC1, LHFPL2, DKK2, TMEM214, LTBP4, ZNF611, KCNS1, PIGN, CACNG6, RFPL1, ZMYM6, SLCO5A1

Column: peerj-11-16126-s005.xlsx-Unique_clrDV_DV_genes_BH-Unnamed_0; peerj-11-16126-s005.xlsx-Unique_clrDV_DV_genes_BH-gene_symbol
Caption: The result of the control vs. PSP comparison is similar (Fig. 7; **Table S6**)  List of DV genes detected by clrDV, MDSeq, and GAMLSS for the PSP vs. AD comparison in the analysis of the Mayo RNA-Seq dataset  Click here for additional data file
Genes (17): NRP1, IL1RAP, LARS1, SLC25A21, XRN2, CCDC134, LY75-CD302, RNPEPL1, HAS2, TMEM230, SPC24, CHRNA2, RER1, TMEM179B, WNT5A, PIP5KL1, BMP2

Column: peerj-11-16126-s005.xlsx-Unique_clrDV_DV_genes_BY-Unnamed_0
Genes (143): IL1RAP, RCOR1, DYRK3, TIMM9, ELOA, AGPAT2, PIGC, SP8, POSTN, NR2E1, DLX6, PDYN, POLR1E, RER1, VGF, ZSCAN23, ZBED6, TMEM230, IGSF22, SLC33A1, CWC15, PHC3, BMP2, TMEM60, TSG101, MESP2, SGCB, MET, OSTN, RMI2, POPDC3, AP1S3, ADRA1D, DCAF7, M1AP, HAS2, HAPLN4, C3orf49, PRLR, SLC25A21, PCDHA6, NPR3, F2R, ISG20L2, AGMAT, CRABP2, DKK2, CHRNA2, NAT16, TDO2, CD52, NPY, RGS8, HTR6, XRN2, LY75-CD302, ACOX3, SLC38A8, FMNL1, DMRT3, SLC46A3, ADAM21, APLF, SLC10A7, ZBTB20, ZBTB10, PHLDA2, PIKFYVE, PPM1M, BTG3, ZFP69, RELL1, MRPL19, HAPLN1, TMED7, NPM3, CMTR2, STK26, LARS1, OAZ1, KIRREL2, CDCA5, PIP5KL1, ATP11B, ITM2B, ECHDC3, MCTP2, ISLR, KDF1, PRPH2, FTH1, ZFP92, PLPP1, MUC12, SERBP1, ARAF, INTS9, NEK11, MFF, WNT5A, MAMDC2, ZNF718, POLQ, RASGEF1B, NME1-NME2, ZNF860, HS1BP3, TMEM109, GCNT1, TACR2, ANKHD1, TMEM179B, LPCAT1, RBBP4, PIK3CG, BRIP1, IMPG1, CHRNA1, KCNH6, TSLIG2, FBN1, PRKAR2A, UBXN4, PKP1, AFG2A, COL23A1, HTR3B, ITPRIPL2, CHAC1, PAQR3, CFAP206, CEPT1, GPAT3, FEZF2, RNPEPL1, SH3BGR, SPC24, ZNF354B, ZNF727, NRP1, CCDC134, COMMD1, GIT2

Column: peerj-11-16126-s005.xlsx-Unique_clrDV_DV_genes_BY-gene_symbol
Genes (144): RGS8, ADRA1D, FBN1, NEK11, TMEM179B, KIRREL2, MUC12, FEZF2, SH3BGR, INTS9, ITPRIPL2, KDF1, ZNF718, APLF, NPY, CHRNA1, F2R, CHAC1, VGF, CFAP206, HAPLN4, TSG101, MRPL19, SP8, ELOA, IMPG1, GPAT3, SLC25A21, ISLR, ANKHD1, POLQ, DKK2, BRIP1, SGCB, MAMDC2, PHLDA2, BTG3, RELL1, GCNT1, TDO2, AP1S3, CWC15, PHC3, LPCAT1, PIGC, ITM2B, SLC46A3, HTR6, TMEM109, IGSF22, HTR3B, KCNH6, RBBP4, UBXN4, SLC33A1, NPM3, TMEM230, SPC24, PKP1, SLC38A8, PRKAR2A, STK26, RER1, POPDC3, NR2E1, PRPH2, CHRNA2, CEPT1, MFF, HAPLN1, PCDHA6, AFG2A, RCOR1, PRLR, ATP11B, ZNF860, DLX6, AGMAT, ACOX3, HS1BP3, DCAF7, XRN2, AGPAT2, ZBED6, PIP5KL1, TIMM9, BMP2, C3orf49, CDCA5, HAS2, PIKFYVE, ADAM21, ZNF354B, MCTP2, ZSCAN23, NAT16, RNPEPL1, NME1-NME2, OAZ1, CRABP2, COMMD1, ZFP92, CMTR2, RMI2, NRP1, PPM1M, NPR3, FMNL1, IL1RAP, LY75-CD302, TMED7, MET, TSLIG2, ARAF, PIK3CG, TACR2, PAQR3, OSTN, ZFP69, WNT5A, ZBTB20, TMEM60, DMRT3, ZNF727, CCDC134, FTH1, CD52, RASGEF1B, GIT2, SLC10A7, M1AP, COL23A1, POLR1E, ZBTB10, PDYN, POSTN, DYRK3, MESP2, PLPP1, SERBP1, ISG20L2, CRYZL2P-SEC16B, LARS1, ECHDC3

Column: peerj-11-16126-s003.xlsx-sd_ratio_1-Unnamed_0; peerj-11-16126-s003.xlsx-sd_ratio_1-gene_symbol
Caption: complete list; for the control vs. PSP comparison, 4,859 DV genes were detected (see **Table S4**)  List of DV genes detected by clrDV for the control vs. PSP comparison in the analysis of the Mayo RNA-Seq dataset  Click here for additional data file
Genes (18): SPTLC3, HM13, ZFAT, SLC47A1, CTSL, COL3A1, CTSB, CTSA, ASL, CCDC71, LGMN, HEXA, OGN, COL6A3, LTBP2, SLPI, CTSD, HEXIM1
